Paper: PMC12867137
Source: Rummagene, which extracts columns of genes from supplementary tables. Genes are given as human symbols even where the study used another organism, and not in the table's order.

Column: jci-136-196290-s011.xlsx-Fig_5A-feature
Genes (10): ADGRG3, B4GALT5, BASP1, FCAR, GAS7, IRAK3, NLRC4, PGD, SLC2A3, UPP1

Column: jci-136-196290-s011.xlsx-Fig_5A-gene_symbol
Genes (9): ADGRG3, B4GALT5, BASP1, FCAR, IRAK3, NLRC4, PGD, SLC2A3, UPP1

Column: jci-136-196290-s011.xlsx-Fig_5E-feature; jci-136-196290-s011.xlsx-Fig_5E-gene_symbol
Genes (10): ABCA1, CAVIN2, F13A1, NRGN, PPBP, PRKAR2B, RGS18, SH3BGRL2, SPARC, TUBB1

Column: jci-136-196290-s011.xlsx-Fig_5I-feature; jci-136-196290-s011.xlsx-Fig_5I-gene_symbol
Genes (10): ARAP3, ATG16L2, CAMK2G, EPHB1, KY, NDE1, NHSL2, PRMT2IP, RAB11FIP1, TNFAIP2

Column: jci-136-196290-s011.xlsx-Fig_5M-feature; jci-136-196290-s011.xlsx-Fig_5M-gene_symbol
Genes (10): ANK1, BPGM, EIF2AK1, EPB42, FBXO7, GLRX5, GMPR, RIOK3, SLC1A5, SLC4A1

Column: jci-136-196290-s011.xlsx-Fig_6E-feature; jci-136-196290-s011.xlsx-Fig_6E-gene_symbol
Genes (10): ABCD2, ADGRG3, BCL11B, DOCK10, GPRIN3, KLF12, MDFIC, PFKFB4, PHC2, RASGRP1

Column: jci-136-196290-s011.xlsx-Fig_7E-feature; jci-136-196290-s011.xlsx-Fig_7E-gene_symbol
Genes (10): BSG, EIF2AK1, EPB42, GMPR, HDGF, MPP1, NFIX, RAD23A, SLC4A1, SPTB

Column: jci-136-196290-s011.xlsx-S_Fig_12C-gene_symbol
Genes (51): ANXA1, ARG1, AZU1, CAMP, CCR1, CCR2, CD177, CD63, CEACAM6, CEACAM8, CHI3L1, CSF3R, CTSG, CXCL8, CXCR2, CYBB, DEFA1, DEFA3, DEFA4, ELANE, FCAR, FCGR3A, FCGR3B, HP, IL1R2, IL1RN, IRAK3, ITGAM, LCN2, LILRA5, LTF, LYZ, MMP8, MMP9, MPO, NLRC4, OLFM4, OSM, PADI4, PGLYRP1, PLAC8, PRTN3, RETN, S100A12, S100A8, S100A9, SERPINB1, SIGLEC5, SLC2A3, VNN1, VNN2

Column: jci-136-196290-s011.xlsx-S_Fig_12D-gene_symbol
Genes (30): ARG1, CAMP, CCR1, CD177, CD63, CSF3R, CYBB, FCAR, HP, IL1R2, IL1RN, IRAK3, ITGAM, LCN2, LILRA5, MMP8, MMP9, NLRC4, OSM, PADI4, PGLYRP1, RETN, S100A12, S100A8, S100A9, SERPINB1, SIGLEC5, SLC2A3, VNN1, VNN2
